Source: Rummagene, which extracts columns of genes from supplementary tables. Genes are given as human symbols even where the study used another organism, and not in the table's order.

Genes (12): LILRB1 EFEMP1 ADH7 FSTL3 MBL2 DLK2 LRP11 MMP7 CILP2 HAVCR1 TWSG1 MXRA7
Column: 41467_2023_41642_MOESM4_ESM.xlsx-Table_7-Unnamed_3
Caption: Detailed baseline characteristics are found in Supplementary Data **1**  Supplementary Data 1-16

Genes (22): CST1 GAPDH TGM3 MAGEA4 CTSD VEPH1 PDE2A SNN HTN3 CST5 COL6A3 CST2 APOE RPS27A LTF GLB1 ZG16B CAP1 C3 CST4 YWHAG LPO
Column: 41467_2023_41642_MOESM4_ESM.xlsx-Table_16-Unnamed_8
Caption: Detailed baseline characteristics are found in Supplementary Data **1**  Supplementary Data 1-16

Genes (126): VPS29 ABHD14A PSME3 NAIF1 MATN2 DCUN1D5 ASAH1 C14orf93 PLBD1 KRT18 STOML2 ARL5B HNRNPA1 PCSK2 MBD4 CGREF1 PTK2 OIT3 BMP4 COX7A1 CYP3A4 RPSA PCDHA4 UCHL1 F10 SUMF2 BAMBI DEAF1 RNF128 FTMT C1QTNF1 CTSG LY86 CNPY4 SDHAF2 CPN1 CLSTN3 NTN4 PON1 KLRC3 TGFBI JUN DYNLL1 HNRNPA2B1 WFDC3 AGRN ANXA2 EIF4EBP2 NID1 ADPGK TBK1 CAMK2A CLEC4M MFRP AIMP1 HBZ MFGE8 FURIN THBS1 DIPK1C DNASE1L2 C3 PCDH8 IGSF8 ELK3 SGTA CDH3 SGF29 UBE2L6 ADAM12 COXFA4L3 CELA1 MOB4 CCN4 CCN1 NPS FASN TRAPPC4 LYN IL17RB PHGDH PRKCZ ITM2B SRC UTS2B PTGS2 DHRS9 LY6G6D MRPL58 CD27 SKP1 PLA2G10 SDC3 LY6G6C PCYOX1L CKAP2 NELL2 SOD1 TPT1 FN1 STIM1 PLA2G5 NAB1 MYL7 SCGB2A1 CDCP1 CSGALNACT2 CPA2 PPP1R2 HSD17B8 PDE3A ZNF18 WNT11 RNASE10 HCK ADAMTS6 WRNIP1 BIN1 UBB OLFM4 EDIL3 SIRPB2 C8G MAGEA8 FAM241B H1-2
Column: 41467_2023_41642_MOESM4_ESM.xlsx-Table_16-Unnamed_114; 41467_2023_41642_MOESM4_ESM.xlsx-Table_16-Unnamed_117
Caption: Detailed baseline characteristics are found in Supplementary Data **1**  Supplementary Data 1-16

Genes (121): NAIF1 EIF4EBP2 CLSTN3 CSGALNACT2 C14orf93 PLA2G10 C3 ELK3 NELL2 DIPK1C SUMF2 CGREF1 KRT18 JUN EDIL3 PTK2 AGRN IGSF8 FASN SCGB2A1 STOML2 UBB PLA2G5 MATN2 SRC FURIN C8G CTSG SOD1 AIMP1 RNASE10 PSME3 DNASE1L2 CCN4 SKP1 VPS29 CPN1 TRAPPC4 DHRS9 NTN4 CAMK2A THBS1 COXFA4L3 CLEC4M CCN1 ZNF18 STIM1 PCSK2 CPA2 COX7A1 FN1 PDE3A DYNLL1 UBE2L6 HCK ADAMTS6 TPT1 WRNIP1 FAM241B PHGDH C1QTNF1 CDCP1 CNPY4 KLRC3 NID1 TBK1 NPS OLFM4 OIT3 CD27 PCYOX1L H1-2 SGF29 MFRP TGFBI ANXA2 PRKCZ HBZ RPSA UTS2B RNF128 PON1 SIRPB2 MBD4 NAB1 MAGEA8 BMP4 SGTA SDHAF2 MOB4 HNRNPA2B1 MYL7 SDC3 CKAP2 CELA1 MFGE8 ADAM12 BIN1 WFDC3 PPP1R2 ARL5B IL17RB F10 HNRNPA1 PLBD1 DCUN1D5 FTMT PCDH8 BAMBI ITM2B CDH3 DEAF1 CYP3A4 PTGS2 LY86 MRPL58 ADPGK ASAH1 ABHD14A-ACY1 UCHL1 WNT11
Column: 41467_2023_41642_MOESM4_ESM.xlsx-Table_16-Unnamed_115
Caption: Detailed baseline characteristics are found in Supplementary Data **1**  Supplementary Data 1-16

Paper: PMC10564759
